Paper: PMC7363816
Source: Rummagene, which extracts columns of genes from supplementary tables. Genes are given as human symbols even where the study used another organism, and not in the table's order.

Column: 41598_2020_Article_67753.nxml--Gene_Symbol
Caption: methods. In mouse adult hippocampal stem cell dataset, 5,306 (3,959 human gene symbols) and **4**  Common stem cell markers of quiescenceETHE1FZD9NINJ1P2RX4PTP4A3
Genes (5): ETHE1, FZD9, NINJ1, P2RX4, PTP4A3

Column: 41598_2020_67753_MOESM2_ESM.xlsx-SuppTable1B-Gene_Symbol_of_overlapping_genes
Caption: Supplementary Table 1B
Genes (1593): A2M, AAAS, AASS, ABCA2, ABCA3, ABCB4, ABCB7, ABCB9, ABCC5, ABCD4, ABCG1, ABHD1, ABHD6, ABLIM1, ABR, ABRACL, ABRAXAS1, ACACA, ACADS, ACAT2, ACBD4, ACKR3, ACLY, ACOT9, ACOX1, ACSL1, ACTN2, ADA, ADAM11, ADAM23, ADAMTS4, ADAMTSL5, ADD2, ADHFE1, ADISSP, ADK, ADRB2, AGPAT1, AGPAT2, AGT, AHCY, AHCYL2, AIFM1, AIFM2, AIP, AKNA, AKR1A1, ALCAM, ALDH3A1, ALDH3A2, ALDH7A1, ALDOA, ALKBH5, ALKBH7, AMER1, AMIGO1, AMMECR1, ANAPC15, ANAPC2, ANKLE1, ANKRD16, ANKRD9, ANKS3, ANO8, ANP32A, ANTKMT, ANXA6, AOC3, AP1G2, AP1S2, AP3M2, AP4B1, APBA2, APBB3, APC2, APCDD1, APLN, APOBEC3H, APOD, APOO, ARG2, ARHGAP25, ARHGAP4, ARHGAP5, ARHGDIG, ARHGEF10L, ARHGEF25, ARHGEF39, ARHGEF4, ARID3A, ARID5A, ARL14EP, ARL4D, ARMCX1, ARRB2, ARRDC4, ARX, ASAH1, ASB13, ASCL1, ASPDH, ASRGL1, ASS1, ASTN1, ATCAY, ATG14, ATG2A, ATG4B, ATN1, ATOX1, ATP11A, ATP1A1, ATP1A2, ATP1B2, ATP5F1B, ATP5IF1, ATP5MK, ATP6AP1, ATP6V0A1, ATXN7L1, AUH, AVPI1, AXIN1, AXIN2, B3GALT5, B3GLCT, B3GNT4, B4GALNT4, BAD, BAIAP2, BANF1, BATF2, BAX, BAZ1A, BBS2, BCAP31, BCL6, BCO2, BDH1, BDH2, BEX2, BHLHE41, BIRC5, BLMH, BLOC1S4, BLVRA, BMAL1, BMP2K, BMP7, BNIP1, BNIP3, BOC, BOD1, BOLA2B, BOP1, BORCS6, BPGM, BST2, BTAF1, BTG1, BTG2, BYSL, C10orf90, C12orf57, C17orf58, C18orf32, C19orf25, C19orf67, C1GALT1C1, C1QBP, C1QTNF6, C1orf162, C1orf52, C2CD2L, C4A, C5AR1, C5AR2, C6orf118, C7orf57, CA4, CA9, CAB39L, CABIN1, CACNB1, CACNG4, CACTIN, CALCOCO1, CALHM2, CAMK2A, CAMK2B, CAMK2N1, CAMKK1, CAMKK2, CAMKV, CAMLG, CAPRIN2, CARNS1, CASKIN1, CBX7, CCDC136, CCDC167, CCDC17, CCDC25, CCDC28B, CCDC32, CCDC34, CCDC62, CCDC80, CCDC85B, CCDC88A, CCDC88C, CCDC93, CCNB1, CCNB2, CCND2, CCNE1, CCNG1, CCNJL, CCNO, CCT8, CD22, CD320, CD72, CD79A, CD99L2, CDC20, CDC25C, CDC34, CDIP1, CDK18, CDK5, CDK5R1, CDK5RAP2, CDKN1A, CDKN1C, CEBPD, CEBPG, CENPE, CEP290, CEP95, CEPT1, CERS4, CFAP96, CHAC1, CHADL, CHCHD10, CHCHD5, CHD2, CHGB, CHI3L1, CHIC1, CHKA, CHLSN, CHRM4, CIAPIN1, CIART, CIB1, CIB2, CIC, CISH, CKB, CKS2, CLEC11A, CLIC5, CLIP2, CLMN, CLNS1A, CLPP, CLTA, CLU, CLUH, CMBL, CMC2, CMKLR1, CMPK2, CNOT6, CNOT8, CNTD1, CNTNAP1, COBL, COBLL1, COG5, COL11A2, COL1A2, COLGALT2, COQ3, COX19, COX4I1, COX5B, COX6B1, COX6B2, CPE, CPNE5, CREBRF, CREG2, CRYAB, CRYL1, CRYM, CS, CSF1R, CSK, CTC1, CTDNEP1, CTDP1, CTNNBL1, CTSF, CTSS, CTSW, CTSZ, CTTNBP2, CTXN1, CUEDC2, CXCR4, CYB5A, CYB5R1, CYC1, CYFIP2, CYP4V2, CYSTM1, CYTH1, DAAM1, DBI, DBN1, DBP, DDAH2, DDB2, DDRGK1, DDT, DDX24, DDX41, DDX54, DECR2, DEGS2, DENND2D, DENND4A, DENND4C, DENND6B, DGLUCY, DHCR7, DHDH, DHX58, DIP2B, DKC1, DLG4, DLL1, DLL4, DLX5, DMPK, DMRT2, DMRT3, DNAJB1, DNAJC18, DNAJC28, DNASE1L1, DNASE1L2, DNASE2, DNLZ, DNMBP, DOHH, DOLPP1, DPH1, DPH5, DRAM2, DRAXIN, DTX1, DTX3, DUS2, DUSP14, DUSP22, DUSP26, DUSP4, DUSP7, DUSP8, DYRK1B, E2F7, EBP, EBPL, ECH1, ECHS1, ECI2, EDA2R, EDEM1, EDRF1, EEF2, EEIG1, EEPD1, EFHD1, EFNA2, EFNB1, EFNB3, EHD3, EID2B, EIF3B, EIF3F, EIF3J, EIF3K, EIF4A2, EIF5A, ELAC2, ELAPOR2, ELK1, ELL, ELMO3, ELOB, EMC10, EMC9, EMD, EMG1, EMID1, EML2, ENDOG, ENDOV, ENGASE, ENHO, ENO1, ENO2, ENPP5, EPHA5, EPHB3, EPOR, ERBB3, ERGIC1, ERO1B, ESPN, ESRRA, ETFA, ETHE1, ETS2, EXOC3, EXOSC4, EZH1, FAAH, FADS2, FAIM2, FAM110A, FAM110B, FAM117B, FAM120B, FAM120C, FAM131A, FAM162A, FAM167B, FAM181B, FAM184B, FAM219B, FAM3A, FAM53C, FAM78A, FAM89B, FAN1, FAR2, FBL, FBLIM1, FBLL1, FBLN5, FBRSL1, FBXL15, FBXL16, FBXL2, FBXO10, FBXO25, FBXW5, FBXW8, FCER1G, FCHSD1, FDFT1, FGF2, FGF22, FGFBP3, FGFR2, FGFRL1, FH, FLAD1, FLOT1, FLOT2, FLRT2, FLYWCH1, FNDC8, FOS, FOXF2, FOXK1, FOXO1, FRAT1, FRMD4A, FRY, FSCN2, FTL, FUNDC1, FUT9, FXR2, FZD2, FZD4, FZD9, G6PD, GAA, GAB2, GABARAPL1, GAD1, GADD45GIP1, GAL3ST3, GALK1, GALM, GALR3, GAP43, GAPDH, GARNL3, GARRE1, GAS2L1, GATA2, GATAD1, GDF15, GDPD1, GDPD3, GEMIN5, GET3, GFAP, GFRA1, GGA1, GGN, GHDC, GIPC1, GJA1, GJB1, GJC3, GLDC, GLI3, GLIPR2, GLS2, GLUL, GMPR, GNB1L, GNB2, GNG5, GNG7, GNPDA1, GNRH1, GP1BA, GPD1, GPD1L, GPI, GPLD1, GPM6A, GPR137B, GPR153, GPR155, GPR157, GPR162, GPR20, GPR62, GPR88, GPRC5B, GPRIN3, GPSM3, GPT, GPX1, GRB14, GRHL1, GRHPR, GRIA2, GRIN2C, GSDME, GSR, GSTM4, GSTP1, GTF3A, GUCY1B1, H1-10, H1-4, H2AC25, H2AJ, H3-3A, HABP4, HADHA, HAGH, HAGHL, HAP1, HAPLN2, HAPLN3, HAVCR2, HBP1, HCFC1R1, HCN2, HDAC5, HDAC7, HDDC2, HDGFL2, HERC4, HERPUD2, HEY2, HFE, HINT1, HINT2, HK2, HLA-DMA, HLF, HLX, HMGCS1, HMGN2, HMOX2, HMX2, HMX3, HNRNPAB, HOMER1, HOMER3, HOXA1, HPRT1, HPS6, HRAS, HRK, HSD17B7, HSPA1A, HSPA2, HSPB1, HSPBP1, HYAL1, ICA1, ICA1L, ID3, IDH1, IDH2, IDUA, IER2, IER5L, IFRD1, IGFALS, IGFBP2, IGFBP6, IGFLR1, IGHMBP2, IGIP, IGSF9, IKZF4, IKZF5, IL11RA, IL15RA, IMP3, IMPDH1, INAFM2, ING5, INHA, INHBB, INPP5B, INPP5D, INPP5E, INSIG1, INSM1, INTS13, IQSEC1, IRF2BP2, IRF5, IRGQ, IRS2, ITPKB, ITPR1, IVD, IVNS1ABP, IZUMO1, JPH4, JTB, JUND, KANK2, KARS1, KAT2A, KAZALD1, KAZN, KBTBD11, KCNA2, KCNAB2, KCND1, KCNIP3, KCNJ14, KCNQ4, KCTD11, KDM6B, KDM7A, KDM8, KHK, KHNYN, KIAA2013, KICS2, KIF20A, KIF3C, KIF5A, KLC1, KLF10, KLF15, KLF9, KLHDC1, KLHL13, KLHL24, KLHL25, KLHL33, KPNA2, KRABD3, KREMEN1, KSR1, L2HGDH, LAG3, LAIR1, LAMA5, LAMP5, LAMTOR2, LAPTM4B, LAS1L, LBX1, LBX2, LCAT, LDB1, LDHA, LDHB, LEMD2, LETMD1, LGALS1, LGALS3, LGALS3BP, LGI4, LGMN, LIAT1, LIN7B, LINGO1, LIPA, LIPT2, LITAF, LMBR1L, LMF1, LMO1, LMO2, LMO4, LMTK1, LONRF3, LOXL1, LPAR4, LPCAT4, LRCH1, LRCH4, LRIG2, LRP10, LRRC23, LRRC46, LRRC4B, LRRC75A, LRRN2, LRSAM1, LSAMP, LSM10, LSM2, LST1, LTBP3, LTBP4, LTC4S, LUC7L, LY6E, LY96, LYRM7, LYSMD2, LZTS3, MAF, MAFK, MAGED1, MAGED2, MAGEE1, MAGEH1, MAMDC4, MAN2A1, MAN2C1, MANBA, MANEAL, MAP1A, MAP2K2, MAP2K3, MAP2K5, MAP2K6, MAP3K1, MAP3K10, MAPK11, MAPK8IP1, MAPK8IP2, MAPK8IP3, MAPT, MARCKS, MARK4, MAST3, MAT2B, MAX, MAZ, MBOAT1, MCTS1, ME1, MED11, MED18, MEF2A, MEF2C, MEF2D, MEIS3, MERTK, METRN, METTL25, MFAP3L, MFSD2A, MGAT4A, MGST1, MICALL2, MID1IP1, MIDEAS, MIF4GD, MKNK2, MKRN1, MKRN3, MLF2, MLLT6, MLXIP, MLXIPL, MN1, MNT, MORN2, MPC2, MPG, MPI, MPP1, MPV17L2, MRI1, MRM1, MRM3, MRNIP, MRPL10, MRPL11, MRPL21, MRPL22, MRPL23, MRPL27, MRPL28, MRPL41, MRPL43, MRPL45, MRPL51, MRPL55, MRPL58, MRPS15, MRPS23, MRPS26, MRPS34, MRPS7, MSMO1, MSN, MSRB1, MT3, MTA1, MTCH2, MTHFR, MTMR10, MVB12B, MVD, MXD4, MYBBP1A, MYBPC2, MYCN, MYD88, MYO18A, MYO6, MYPOP, MZT2B, NADSYN1, NANOS1, NANS, NAP1L1, NARF, NAV2, NBEAL2, NCAN, NDRG1, NDRG2, NDRG4, NDUFA12, NDUFAB1, NDUFAF1, NDUFAF2, NDUFAF4, NDUFAF8, NDUFB10, NDUFB11, NDUFB2, NDUFB3, NDUFB4, NDUFB7, NDUFC1, NDUFS3, NDUFS7, NDUFS8, NEFL, NEIL1, NENF, NEU1, NEURL1B, NFASC, NFKBIE, NHERF1, NHP2, NHSL2, NIM1K, NINJ1, NKAIN4, NKIRAS2, NLE1, NLGN3, NLRC4, NLRP1, NME4, NME7, NMRK1, NOD1, NONO, NOP53, NOP9, NOSIP, NOTCH1, NOTCH2, NOTCH3, NPAS1, NPC1, NPDC1, NPM3, NPPC, NPRL2, NPRL3, NPY, NR1D1, NR1H3, NR1I3, NRARP, NSDHL, NSMCE1, NSMF, NT5C3B, NTHL1, NTN3, NTPCR, NUAK2, NUCB2, NUDCD2, NUDT1, NUDT11, NUDT16L1, NUDT2, NUMBL, NUP37, NUP88, NUP93, NXN, NXPE3, NXT1, NYNRIN, OAF, OCEL1, OCIAD2, OSBP2, OSR2, OTOR, OTUD5, P2RX4, P2RX7, P3H4, PACC1, PACSIN2, PAFAH1B3, PAICS, PAK4, PALD1, PANK1, PAQR3, PAQR6, PARP1, PARP16, PARP8, PBDC1, PBXIP1, PCCB, PCDH1, PCGF2, PCGF5, PCOLCE2, PCSK9, PCYT1B, PCYT2, PDCD2, PDCD2L, PDCD6, PDE4A, PDHA1, PDK4, PDLIM1, PDP2, PDPN, PDZD11, PDZD2, PDZRN3, PEG10, PELI1, PELI2, PES1, PEX6, PFN1, PGAP4, PGD, PGF, PGK1, PGLYRP1, PGM1, PGM2L1, PGP, PHF1, PHF23, PHKA1, PHKG1, PHPT1, PHYHD1, PIANP, PIDD1, PIERCE1, PIF1, PIGL, PIK3IP1, PIM3, PIMREG, PINK1, PIP4P1, PITPNM1, PITPNM2, PKD1, PLA2G5, PLA2G6, PLCD1, PLCD3, PLD1, PLD2, PLD3, PLEKHA2, PLEKHB1, PLEKHF1, PLEKHG5, PLEKHH1, PLEKHH3, PLEKHM1, PLIN2, PLK1, PLK5, PLP1, PLS1, PLXDC2, PLXNB2, PML, PMVK, PNP, PNPLA6, PNPLA7, POLB, POLG2, POLR1E, POLR2G, POLR2I, POLRMT, POM121C, PON2, POR, PORCN, PPARA, PPARGC1A, PPARGC1B, PPFIA3, PPM1H, PPM1K, PPP1R14B, PPP1R16B, PPP1R27, PPP1R3G, PPP2R5B, PPTC7, PRADC1, PRAM1, PRDM15, PRDX4, PRDX6, PRKAB2, PRKAR1B, PRKAR2B, PRKCB, PRKCG, PRKCQ, PRKCZ, PRKD2, PRKRIP1, PRKX, PRMT1, PRMT2IP, PROCA1, PROM1, PRPS1, PRPSAP2, PRR11, PRRC2B, PRUNE2, PRX, PSAT1, PSD, PSEN2, PSMB3, PSMB6, PSMB8, PSMB9, PSMD3, PSMD4, PSME2, PTCHD4, PTGES2, PTK2B, PTP4A3, PTPA, PTPRB, PTPRO, PTRHD1, PTTG1, PWWP2B, PXDC1, PYGL, PYROXD2, QPCTL, QPRT, RAB11FIP3, RAB11FIP4, RAB20, RAB24, RAB26, RAB39A, RAB3A, RAB3D, RAB3IL1, RAB9A, RABEP2, RABGGTA, RAC2, RAC3, RACK1, RADIL, RALGAPA1, RALGDS, RAMP2, RANBP10, RAP1GAP2, RAP2A, RAP2B, RAPGEF3, RARA, RARG, RASD2, RASIP1, RASL11A, RASSF7, RBBP7, RBM10, RBM20, RBM24, RBM38, RCC1, RCL1, RDH10, RDH14, REEP6, RENBP, RFLNB, RGL2, RGL3, RGR, RGS10, RGS14, RGS16, RGS6, RGS8, RHBDD2, RHBDF1, RHBDF2, RHBDL1, RHBDL3, RHOBTB1, RHOJ, RHOQ, RHOU, RIBC1, RINL, RNASE10, RNF10, RNF112, RNF113A, RNF130, RNF14, RNF144A, RNF181, RNF19B, RNF216, RNF44, RNF5, RNPC3, RNPEPL1, ROGDI, ROMO1, RP2, RPAIN, RPIA, RPL19, RPL23, RPL27, RPL27A, RPL30, RPL36, RPP25L, RPP40, RPS11, RPS12, RPS16, RPS19, RPS19BP1, RPS3, RPS5, RPS6KB2, RPS9, RPUSD2, RRM2B, RRP9, RSBN1, RTN4RL1, RUBCNL, RUNDC3A, RUVBL1, S100A4, S1PR1, SALL2, SALL3, SAPCD2, SARM1, SASH1, SAT1, SAV1, SBF1, SCAMP5, SCAND1, SCARB1, SCARF1, SCN1B, SDC2, SDF2L1, SDSL, SEC14L1, SEC61B, SELENBP1, SELENOW, SEMA3A, SEMA4A, SEMA4B, SEMA6B, SEMA7A, SERINC5, SERP1, SERPINB1, SERPINE2, SERPINF1, SERPINH1, SERPINI1, SETDB2, SETSIP, SEZ6L2, SF3B5, SFSWAP, SFXN3, SGF29, SGK2, SGSM2, SH2B2, SH2D5, SHC1, SHMT2, SHROOM2, SIDT2, SIGLEC1, SIPA1L1, SIRT4, SIX1, SKAP2, SKP1, SLAMF9, SLC11A1, SLC12A4, SLC17A5, SLC17A7, SLC22A4, SLC22A5, SLC25A11, SLC25A19, SLC25A23, SLC25A29, SLC25A3, SLC25A33, SLC25A34, SLC25A38, SLC25A39, SLC25A4, SLC25A42, SLC25A45, SLC25A47, SLC25A5, SLC26A11, SLC29A4, SLC2A4, SLC31A2, SLC32A1, SLC33A2, SLC37A2, SLC38A3, SLC39A5, SLC40A1, SLC43A2, SLC44A1, SLC4A4, SLC4A8, SLC66A2, SLC6A8, SLC7A2, SLC7A4, SLC8B1, SLCO1C1, SLITRK2, SMAD3, SMIM3, SMOC1, SMPD2, SNAPC2, SNN, SNRNP70, SNRPA, SNRPA1, SNRPC, SNRPF, SNX11, SNX24, SNX25, SNX30, SOBP, SOD1, SORBS3, SORD, SOX6, SOX8, SPAG7, SPATA6, SPIRE1, SPMIP4, SPRY1, SPTBN2, SREBF1, SRGAP1, SRP14, SRR, SRRM2, SRSF12, SSR4, ST3GAL5, ST6GAL1, ST6GALNAC4, STAC2, STAMBPL1, STAP2, STAT5A, STC2, STEAP3, STING1, STK11, STK32A, STK40, STOML2, STOX2, STX1B, STX8, SULF2, SUN1, SYBU, SYCE2, SYDE2, SYNGR3, SYTL2, TAF9B, TAGLN3, TALDO1, TAMALIN, TARBP1, TAS1R3, TBC1D14, TBC1D25, TBC1D7, TBC1D9, TBCC, TBKBP1, TBX6, TCEAL8, TCF7L1, TCOF1, TDRKH, TEP1, TFAP2A, TFAP4, TFCP2, TFEB, TFRC, THBS3, THG1L, THPO, THRA, TIGD3, TIMCC, TIMM22, TJP3, TKFC, TKT, TLE2, TLE4, TLR1, TLR2, TLX1, TM7SF2, TM7SF3, TMC6, TMCC2, TMED3, TMEM101, TMEM109, TMEM11, TMEM120A, TMEM126A, TMEM129, TMEM134, TMEM143, TMEM160, TMEM161A, TMEM169, TMEM177, TMEM191C, TMEM216, TMEM221, TMEM38A, TMEM47, TMEM51, TMEM53, TMEM63A, TMEM86A, TMEM88, TMEM8B, TMEM97, TMT1A, TNFAIP3, TNFRSF21, TNIP1, TNK1, TNK2, TNPO2, TNRC6C, TOB1, TOM1L2, TOP1, TP53I11, TPCN1, TPI1, TPPP3, TPRN, TPST2, TRAFD1, TRAP1, TRAPPC1, TRAPPC12, TRAPPC2L, TRAPPC5, TRIM56, TRIM9, TRIP10, TRMT112, TRMT2B, TSC2, TSC22D3, TSLIG3B, TSLIG3C, TSPAN12, TSPAN15, TSPAN33, TSPAN7, TSPO, TSPYL2, TSR3, TSSC4, TSSK6, TST, TTC17, TTC39B, TTC9B, TTLL12, TTLL4, TTR, TTYH2, TUBB2A, TUBB2B, TUBB4A, TUBD1, TUBGCP6, TXNDC17, TYSND1, UBA1, UBE2M, UBE2S, UBL3, UBL7, UCK2, UCP2, UFSP1, ULK1, UNC13B, UNC80, UPP1, UQCC1, UQCR10, UQCRB, UQCRC2, UQCRFS1, UQCRQ, USF1, USP2, USP54, USPL1, VAMP1, VAMP8, VAT1, VCP, VDAC1, VGF, VPS13C, VSTM2B, WAS, WASF3, WBP2, WDR24, WHRN, WRAP53, WSB1, WSCD1, XAB2, XKRX, XTBD1, YPEL2, YPEL3, YWHAE, ZBTB1, ZBTB4, ZBTB47, ZC3H12A, ZC4H2, ZCWPW1, ZFP14, ZFP36, ZFP36L2, ZFP64, ZFYVE21, ZIC5, ZMAT3, ZNF106, ZNF160, ZNF18, ZNF219, ZNF226, ZNF296, ZNF316, ZNF346, ZNF382, ZNF383, ZNF428, ZNF444, ZNF454, ZNF467, ZNF48, ZNF496, ZNF579, ZNF608, ZNF692, ZNF703, ZNF764, ZNF808, ZNF839, ZNF879, ZNHIT3, ZNRF1, ZSCAN21
